Gene lists read by software from the paper's tables and supplementary files (Rummagene). Names were converted to human gene symbols, whatever the organism studied; row order is not kept.

Genes (32): ZEB2, NAMPT, DDAH2, TRAM2, CASP4, TGM2, SOCS3, ADAMTS2, CFB, MECOM, MEST, GPCPD1, TNFRSF1B, PHLDA1, QKI, PFKFB3, PAPSS2, IL1RAP, KBTBD11, ACSL1, CADM1, CEBPB, ARHGEF10, ETS1, ENDOD1, CCL2, ITGA6, OSBPL3, IFITM2, TFPI2, HIF1A, SCD
Column: Table_1.xlsx-Public_co-expression-32_co-expressed_in_Sigmoid
Caption: (DEG). The complete DEG sets from each individual analysis can be found in the **Supplementary File**  Click here for additional data file

Genes (122): TNC, XPO1, BRD3, ACSL1, SBF1, HSP90B1, PDS5A, ADAMTS2, QKI, TMEM184B, SS18L1, ATM, ATRX, CCL2, GPCPD1, KIAA0930, BCAT1, PFKFB3, FBXW7, NDUFAF3, ATP6V1C1, SUPT4H1, PYHIN1, PHF21A, COBLL1, FGFR1, PHTF1, APPBP2, RAMP3, DDAH2, MMP1, TRAM2, NDUFA5, FEZ2, CCNT2, CALD1, SKIL, NUCB2, LIMK1, SERPING1, GM2A, CEBPB, ASPH, RAP1A, TCF12, SOCS3, FOXN3, NRP2, SASH1, PEX1, SCAMP3, PRRC2C, OGFR, RANBP9, OLFM1, IGFBP7, PHF3, NUP210, STX11, TPM4, RHOQ, KYNU, COL4A1, ARMC8, ZNF43, MYCBP2, SETX, TRIB1, MRPS25, TUBB6, DRAM1, HNRNPH3, SERHL2, BAG2, S100A11, CREBL2, TRIM22, MMP14, IL7R, BHLHE40, ZNF81, SOCS1, TFPI2, PLCB1, IFITM2, TNPO2, ZEB2, ARMCX3, SSR1, DST, HIF1A, REL, ETS1, ICAM1, MLLT10, SCD, GATAD1, DEF8, MGAT5, OSBPL3, PRKD3, SEMA3F, CDC6, RPS6KA2, BMPR1A, MBNL3, SERBP1, CNBP, TRABD, NAMPT, DAAM1, RABGAP1, FLT3, CADM1, ARHGEF10, RRM2, ARHGAP1, RECQL, KAT6B, CD3E, SMARCA2, SYNGR2
Column: Table_1.xlsx-Public_co-expression-122_coexpressed_in_Terminal_Ileum
Caption: (DEG). The complete DEG sets from each individual analysis can be found in the **Supplementary File**  Click here for additional data file

Genes (20): OSBPL3, QKI, SOCS3, DDAH2, CADM1, PFKFB3, IFITM2, NAMPT, ETS1, ZEB2, ACSL1, GPCPD1, SCD, TFPI2, TRAM2, CCL2, CEBPB, ARHGEF10, HIF1A, ADAMTS2
Column: Table_1.xlsx-Public_co-expression-20_common_genes_between_Terminal_Ileum_and_Sigmoid
Caption: (DEG). The complete DEG sets from each individual analysis can be found in the **Supplementary File**  Click here for additional data file

Genes (79): BAG2, CADM1, ATM, CEBPB, CXCL5, CALD1, S100A11, RABGAP1, IRF1, KYNU, RRM2, SERPING1, PFKFB3, HSP90B1, BHLHE40, ZEB2, TGM2, MYCBP2, PSME1, TUBB6, MMP14, SSR1, FLT3, ESR1, NAMPT, DYRK2, FGFR1, PGM3, TNC, TRIB1, PHF21A, NEDD4L, RECQL, ICAM1, HIF1A, CNBP, CCL2, CASP1, HSPA13, TNFRSF1B, IL1RAP, RPS6KA2, STAT1, MBNL3, SETX, QKI, ATRX, CASP4, ANXA3, FBXW7, SKIL, CFB, PAPSS2, RAMP3, DLG1, TRIM22, IL7R, NUP210, CD3E, TFPI2, CDKN2B, MMP1, CLEC7A, SOCS1, CCND1, IFITM2, HNF4A, ETS1, LTN1, VCP, PTPN21, SLC7A11, COL4A1, TPM4, LETM1, SOCS3, HLA-DQB1, ADAM9, ADAMTS2
Column: Table_1.xlsx-PPI_M1-gene1symbol; Table_1.xlsx-PPI_M1-gene2symbol
Caption: (DEG). The complete DEG sets from each individual analysis can be found in the **Supplementary File**  Click here for additional data file

Paper: PMC9826764
